Source: Rummagene, which extracts columns of genes from supplementary tables. Genes are given as human symbols even where the study used another organism, and not in the table's order.

Genes (10): NPY, GFAP, UQCRC2, SUCLA2, CCK, VDAC1, SYP, GAD1, SST, LDHA
Column: genes-16-01287.nxml-Table_2-Gene_Symbol; genes-16-01287.nxml-Table_3-Gene_Symbol

Paper: PMC12652854
